Gene lists read by software from the paper's tables and supplementary files (Rummagene). Names were converted to human gene symbols, whatever the organism studied; row order is not kept.

Genes (553): AATF, ABL1, ACAA2, ACKR3, ACVR1, ACVR1B, ADORA1, AEN, AGT, AGTR2, AIFM1, AKT1, ANXA6, APAF1, APPL1, AR, ARHGEF2, ARL6IP5, ARMC10, ARRB2, ASAH2, ATF3, ATF4, ATM, ATP2A1, ATP2A3, ATP5IF1, AVP, BAD, BAG3, BAG5, BAG6, BAK1, BAX, BBC3, BCAP31, BCL10, BCL2, BCL2A1, BCL2L1, BCL2L10, BCL2L11, BCL2L12, BCL2L14, BCL2L2, BCL3, BCLAF1, BDKRB2, BDNF, BECN1, BID, BIK, BIRC6, BLOC1S2, BMF, BMP4, BMP5, BMPR1B, BNIP3, BNIP3L, BOK, BRCA1, BRCA2, BRSK2, BTK, CAAP1, CASP1, CASP10, CASP12, CASP2, CASP3, CASP4, CASP5, CASP8, CASP8AP2, CASP9, CAV1, CCAR2, CCK, CD14, CD24, CD27, CD28, CD38, CD3E, CD44, CD5, CD70, CD74, CDIP1, CDKN1A, CDKN2D, CEBPB, CFLAR, CHAC1, CHCHD10, CHEK2, CIB1, CIDEB, CLU, COA8, COL2A1, CRADD, CREB3, CREB3L1, CRH, CRIP1, CSF2, CSNK2A1, CSNK2A2, CTH, CTNNA1, CTSC, CTTN, CUL1, CUL2, CUL3, CUL4A, CUL5, CX3CL1, CX3CR1, CXCL12, CYLD, CYP1B1, DAB2IP, DAP, DAP3, DAPK1, DAPK2, DAPK3, DAPL1, DAXX, DBH, DCC, DDIAS, DDIT3, DDIT4, DDX3X, DDX47, DDX5, DEDD, DEDD2, DELE1, DEPTOR, DIABLO, DIDO1, DNAJA1, DNAJC10, DNM1L, DPF2, DYRK2, E2F1, E2F2, EDA2R, EIF2AK3, ELL3, ENO1, EP300, EPHA2, EPO, ERBB3, ERCC6, ERN1, ERN2, ERO1A, ERP29, EYA1, EYA2, EYA3, EYA4, FADD, FAF1, FAIM, FAIM2, FAM162A, FAS, FASLG, FASTK, FBH1, FBXW7, FEM1B, FGA, FGB, FGF10, FGFR1, FGFR3, FGG, FHIT, FIGNL1, FIS1, FNIP2, FSTL1, FXN, FYN, FZD9, G0S2, GABARAP, GATA1, GATA4, GCLM, GDNF, GFRAL, GGCT, GHITM, GNAI2, GNAI3, GPER1, GPX1, GRINA, GSDME, GSK3A, GSK3B, GSKIP, GSTP1, GZMB, HDAC1, HERPUD1, HGF, HIC1, HIF1A, HINT1, HIP1, HIP1R, HIPK1, HIPK2, HMGB2, HMOX1, HNRNPK, HRAS, HRK, HSPA1A, HSPA1B, HSPB1, HTRA2, HTT, HYAL2, HYOU1, ICAM1, IFI16, IFI27, IFI27L1, IFI27L2, IFI6, IFNB1, IFNG, IGF1, IKBKE, IL12A, IL19, IL1A, IL1B, IL2, IL20RA, IL33, IL4, IL6R, IL7, INCA1, ING2, ING5, INHBA, INHBB, INS, ITGA6, ITGAM, ITGAV, ITM2C, ITPR1, ITPRIP, IVNS1ABP, JAK2, JMY, JUN, KDM1A, KITLG, KRT18, KRT8, LCK, LGALS12, LGALS3, LRRK2, LTBR, LY96, MADD, MAEL, MAGEA3, MAP2K5, MAP3K5, MAPK7, MAPK8, MAPK8IP1, MAPK8IP2, MAPK9, MARCHF7, MAZ, MCL1, MDM2, MELK, MFF, MIF, MKNK2, MLH1, MLLT11, MMP9, MNT, MOAP1, MPV17L, MSH2, MSH6, MSX1, MUC1, MUL1, MYBBP1A, NACC2, NANOS3, NBN, NCK1, NCK2, NDUFA13, NDUFS3, NFATC4, NFE2L2, NGF, NGFR, NHERF1, NKX3-1, NLE1, NME5, NMT1, NOC2L, NOG, NOL3, NONO, NOS3, NOX1, NR4A2, NUPR1, OPA1, P2RX4, P2RX7, P4HB, PAK2, PAK5, PARK7, PARP1, PARP2, PAWR, PCGF2, PDCD10, PDCD5, PDCD6, PDIA3, PDK1, PDK2, PDPK1, PDX1, PEA15, PELI3, PERP, PF4, PHIP, PHLDA3, PIAS4, PIDD1, PIH1D1, PIK3R1, PINK1, PLAGL2, PLAUR, PLEKHF1, PLSCR3, PMAIP1, PML, POLB, POU4F1, POU4F2, PPARD, PPIA, PPIF, PPM1F, PPP1CA, PPP1R13B, PPP1R15A, PPP2R1B, PPP3CC, PPP3R1, PRDX2, PRELID1, PRKCA, PRKCD, PRKDC, PRKN, PRKRA, PRODH, PSEN1, PSMD10, PSME3, PTEN, PTGIS, PTH, PTPN1, PTPN2, PTPRC, PYCARD, QARS1, RAF1, RB1, RBCK1, RELA, RET, RFFL, RHOT2, RIPK1, RIPK3, RNF183, RNF186, RNF34, RNF41, RPL11, RPL26, RPS27L, RPS3, RPS6KB1, RPS7, RTKN2, RTL10, S100A8, S100A9, SCG2, SCN2A, SCRT2, SELENOK, SELENOS, SEPTIN4, SERINC3, SERPINE1, SFN, SFPQ, SFRP1, SFRP2, SGMS1, SGPL1, SGPP1, SH3RF1, SHH, SHISA5, SIAH2, SIVA1, SKIL, SLC25A5, SLC35F6, SMAD3, SNAI2, SOD1, SOD2, SORT1, SP100, SRC, SRPX, SSTR3, STK11, STK24, STK25, STK3, STK4, STRADB, STX4, STYXL1, TAF9, TAF9B, TCF7L2, TERT, TFDP2, TFPT, TGFB1, TGFB2, TGFBR1, THBS1, TICAM1, TICAM2, TIMM50, TIMP3, TLR3, TLR4, TM2D1, TMBIM1, TMBIM6, TMC8, TMEM102, TMEM109, TMEM117, TMEM14A, TMEM161A, TNF, TNFAIP3, TNFRSF10A, TNFRSF10B, TNFRSF10C, TNFRSF12A, TNFRSF1A, TNFRSF1B, TNFRSF25, TNFSF10, TNFSF12, TOPORS, TP53, TP53BP2, TP63, TP73, TPD52L1, TPT1, TRADD, TRAF1, TRAF2, TRAF7, TRAP1, TRIAP1, TRIB3, TRIM32, TRIM39, TXNDC12, TYROBP, UACA, UBB, UBE2K, UBE4B, UMOD, UNC5B, URI1, USP28, USP47, VDAC2, VNN1, WDR35, WNT4, WWOX, XBP1, YAP1, YBX3, YWHAB, YWHAE, YWHAG, YWHAH, YWHAQ, YWHAZ, ZC3HC1, ZDHHC3, ZMYND11, ZNF205, ZNF385A, ZNF385B, ZNF622, ZSWIM2
Column: ADVS-12-e03722-s001.docx-1-Apoptosis

Genes (78): AIM2, BAK1, BAX, CASP1, CASP3, CASP4, CASP5, CASP6, CASP8, CASP8AP2, CASP9, CHMP2A, CHMP2B, CHMP3, CHMP4A, CHMP4B, CHMP4C, CHMP6, CHMP7, CYCS, ELANE, GABARAP, GPX4, GSDMA, GSDMB, GSDMC, GSDMD, GSDME, GZMB, HERPUD1, HMGB1, IL18, IL1A, IL1B, IL6, IRF1, IRF2, IVNS1ABP, MAPK8IP1, MAPK8IP2, MARCHF7, MYBBP1A, NHERF1, NLRC4, NLRP1, NLRP2, NLRP3, NLRP6, NLRP7, NOD1, NOD2, PJVK, PLCG1, PPP1R13B, PPP1R15A, PRKACA, PYCARD, SCAF11, SELENOK, SERPINE1, TIRAP, TMEM102, TMEM109, TMEM117, TMEM14A, TMEM161A, TNF, TNFRSF10A, TNFRSF10B, TNFRSF10C, TNFRSF12A, TNFRSF1A, TNFRSF1B, TNFRSF25, TP53, TP63, TXNDC12, ZMYND11
Column: ADVS-12-e03722-s001.docx-1-Pyroptosis

Genes (87): ABCC1, ACACA, ACO1, ACSF2, ACSL1, ACSL3, ACSL4, ACSL5, ACSL6, AIFM2, AKR1C1, AKR1C2, AKR1C3, ALOX12, ALOX15, ALOX5, ATG5, ATG7, ATP5MC3, BACH1, CARS1, CBS, CD44, CHAC1, CISD1, CP, CRYAB, CS, CYBB, DPP4, EMC2, FADS2, FANCD2, FDFT1, FTH1, FTL, FTMT, G6PD, GCLC, GCLM, GLS2, GOT1, GPX4, GSS, HMGCR, HMOX1, HSBP1, HSPB1, IREB2, KEAP1, LPCAT3, MAP1LC3A, MAP1LC3B, MAP1LC3C, MT1G, NCOA4, NFE2L2, NFS1, NOX1, NQO1, OTUB1, PCBP1, PCBP2, PEBP1, PGD, PHKG2, PRNP, PROM2, PTGS2, RPL8, SAT1, SAT2, SLC11A2, SLC1A5, SLC39A14, SLC39A8, SLC3A2, SLC40A1, SLC7A11, SQLE, STEAP3, TF, TFRC, TP53, VDAC2, VDAC3, ZEB1
Column: ADVS-12-e03722-s001.docx-1-Ferroptosis

Genes (204): AIFM1, ALK, ALOX15, APP, ATRX, AXL, BACH2, BAX, BCL2, BCL2L11, BID, BIRC2, BIRC3, BNIP3, BRAF, CAMK2A, CAMK2B, CAMK2D, CAMK2G, CAPN1, CAPN2, CASP1, CASP8, CD40, CDKN2A, CFLAR, CHMP1A, CHMP1B, CHMP2A, CHMP2B, CHMP3, CHMP4A, CHMP4B, CHMP4C, CHMP5, CHMP6, CHMP7, CYBB, CYLD, DIABLO, DNM1L, DNMT1, EGFR, EIF2AK2, FADD, FAF1, FAS, FASLG, FLT3, FTH1, FTL, GATA3, GLUD1, GLUD2, GLUL, H2AB1, H2AB2, H2AB3, H2AC1, H2AC11, H2AC12, H2AC13, H2AC14, H2AC15, H2AC16, H2AC17, H2AC18, H2AC19, H2AC20, H2AC21, H2AC25, H2AC4, H2AC6, H2AC7, H2AC8, H2AJ, H2AX, H2AZ1, H2AZ2, HAT1, HDAC9, HMGB1, HSP90AA1, HSP90AB1, HSPA4, ID1, IDH1, IDH2, IFNA1, IFNA10, IFNA13, IFNA14, IFNA16, IFNA17, IFNA2, IFNA21, IFNA4, IFNA5, IFNA6, IFNA7, IFNA8, IFNAR1, IFNAR2, IFNB1, IFNG, IFNGR1, IFNGR2, IL1A, IL1B, IL33, IPMK, IRF9, ITPK1, JAK1, JAK2, JAK3, JMJD7-PLA2G4B, KLF9, LEF1, MACROH2A1, MACROH2A2, MAP3K7, MAPK10, MAPK8, MAPK9, MLKL, MPG, MYC, MYCN, NLRP3, OTULIN, PANX1, PARP1, PGAM5, PLA2G4A, PLA2G4B, PLA2G4C, PLA2G4D, PLA2G4E, PLA2G4F, PLK1, PPIA, PPID, PYCARD, PYGB, PYGL, PYGM, RBCK1, RIGI, RIPK1, RIPK3, RNF103-CHMP3, RNF31, SHARPIN, SIRT1, SIRT2, SIRT3, SLC25A31, SLC25A4, SLC25A5, SLC25A6, SLC39A7, SMPD1, SPATA2, SPATA2L, SQSTM1, STAT1, STAT2, STAT3, STAT4, STAT5A, STAT5B, STAT6, STUB1, TARDBP, TERT, TICAM1, TICAM2, TLR3, TLR4, TNF, TNFAIP3, TNFRSF10A, TNFRSF10B, TNFRSF1A, TNFRSF1B, TNFRSF21, TNFSF10, TRADD, TRAF2, TRAF5, TRIM11, TRPM7, TSC1, TYK2, USP21, USP22, VDAC1, VDAC2, VDAC3, VPS4A, VPS4B, XIAP, ZBP1
Column: ADVS-12-e03722-s001.docx-1-Necroptosis

Paper: PMC12462934
